Paper: PMC9636429 (part 5 of 5)
Source: Rummagene, which extracts columns of genes from supplementary tables. Genes are given as human symbols even where the study used another organism, and not in the table's order.

Column: mmc8.xlsx-E6_vs_E8-Table_S7_List_of_significant_DEGs_identified_by_pairwise_comparison_between_the_female_PGCs_isolated_at_E2_5_E6_and_E8
Caption: Supplementary data 8
Genes (1012): ITGB1 HHIP GPN3 TSPAN6 GLT1D1 PLPP1 CSNK2A1 NR6A1 FGFR4 POU2F1 FUCA1 KPNA3 EIF5A2 KPNA4 HES5 FUT9 SCX HSPE1 USP24 SINHCAF ZNF106 ICA1 RAB33B MICOS10 TLE4 PRPF6 POLR2L TAX1BP3 PPIF RTCA MBD3 SLBP LGI3 PACS2 CWC22 DRG2 COQ8A SKP1 ASB16 ZFAND1 NDUFB8 TUBA1A THBS1 TMSB4X VTN WDR91 MED28 PLS3 FAM3C RCC2 ZFHX3 SUMF1 TIMP3 PFKP NUP43 KIT CTSV CD99 FN1 SLC2A14 EZH2 ALKBH5 GNPDA2 VPS13C MTFP1 FSTL4 DCLK1 EBF2 WNK2 RAD21 CASK SFR1 ING2 FYCO1 PMVK MSN SLK SVIL CAMSAP2 ZNF706 TKT PDGFD ID1 CHCHD4 TMEM150C IBA57 WDR43 TIMM10 JMJD1C SCAF11 NIPAL1 MND1 MYL6 METTL5 RSPO3 TIMP2 PSEN1 HSPA8 CBLN2 GDF3 R3HDM1 SIX3 GLRX5 SLC7A3 SYT11 BRCA2 DECR1 ZNF292 IRX3 NTM TCF7L2 ARFGAP3 VAV3 MDM2 IGF2BP3 PCDHGC3 HIKESHI DNMT1 COPS7A SMC6 DLGAP4 ALDOC HVCN1 NFKBIB SEC31A NPM1 LIPT1 ATP5MJ SOX3 P4HB PLIN2 MTERF3 NEK3 MTPN CPLANE2 NECTIN4 L3MBTL3 TIMM13 LITAF RRP12 HORMAD1 AMD1 DRC8 PSTK CLSTN1 ZC3HAV1 SCD5 ETFDH CHPT1 CEP250 SPOCK1 P4HA1 HSPH1 HTRA1 MEA1 ZNF644 MIMS2 SUCLG2 POGLUT2 RPS21 LDHB NARS1 KANK1 UQCR10 AK6 AKTIP LURAP1L PSMD14 NECTIN3 PLAC8 RDH14 COX7C ATP1A1 BAZ1B ST6GALNAC4 UQCRQ NKX2-3 CALML4 TPM2 XPO7 CNN2 NOP56 NDE1 GABARAPL2 COBL SDR42E1 TMED7 AGTR1 NUFIP1 SCOC JMJD6 NOTCH1 BSG DUSP1 SLC38A2 AP3S2 POLE4 DOCK2 SSR1 CCNI CBY1 FKBP14 NFXL1 ARPP19 MRPS9 BTBD7 ROBO1 RPS29 SEC62 CHIC2 SDHC DACH2 RRP15 RTF1 PPRC1 SLC5A6 SRSF2 CGNL1 NHP2 DDX18 RNF111 ATP5MF FAM162A RFC1 HNRNPA3 L3HYPDH RBM3 HP1BP3 MDK MALSU1 RRM2B NKIRAS2 SLC35E3 GXYLT1 FERMT2 HTR7 SEC61A1 GET4 TFPI2 NACA HHEX MRPS12 CALM2 SLIT2 FAM174A HADHB SLC25A6 ADAM10 LY75 GADD45A SLC25A39 IGF1R GPX1 ABCC4 RWDD2B RRAGB HSD17B12 INAFM2 IDH1 MYL4 HSPD1 RSL24D1 KHK LRRC71 RYR3 MAP1A SLC2A1 TRIM59 DNAJC8 MFGE8 SELENOI TM9SF3 NRXN1 HIGD1C SEPTIN10 CISD1 RAB4A AHI1 GNG4 ORC2 ZFHX4 LRRC20 ACADSB CADM1 RCN2 MEIS2 CDK2AP1 EPB41 NSMCE1 DDX3X MTG1 SUMO1 GDAP2 NDRG1 G3BP1 CDKN1B DTD2 ESRP2 CDC42SE2 RAB14 CEP15 KAT14 SVIP LY6E ATP6AP1 UBE2D3 CHTF8 RPL37A CFDP1 EI24 UBAC1 HACD3 EDARADD KAT7 GRAMD1C NPTN AMOT UMPS HSP90B1 ALG6 TAF3 SLC25A25 HSF2 FAT1 RGN MYB BRSK1 PDGFA EXOC1 SERBP1 JUN CD47 ECI2 TEX12 TWF1 CEP131 DDX52 SKIC2 MRAS ATP1B3 SLIRP RAE1 STOML2 CERS6 PPP2R5A MPV17 HYPK SYNJ2BP PPM1A TTF1 ZEB1 STK31 COMMD2 WDR20 RAX HELLS CBX1 AIDA FBXO22 SLC16A1 GPC4 PYCR1 CXCR4 EPB41L3 ATP2B1 TUBB6 ACAT2 RPP38 THNSL2 MRPL12 NFU1 ATP5MK GLRX3 NOP58 LIN7C AGRN THEM4 CMPK1 CNBP ANKRD46 LMAN2 HAGH SLC25A10 COX5B NKX6-2 PPP1CC CBLN1 SESTD1 MAD2L1 CSTB PARP16 DAZL RMI2 YWHAE MRPS21 CPNE2 SSR2 VPS26A ASZ1 MTHFD2 SPRTN TOP2B REPS1 IFT52 PISD ANAPC4 TMEM237 ATAD2B METAP2 AGA MIA3 SRSF5 IQGAP2 RPS27L FEZ1 AK1 MRPL17 ITSN2 RPSA2 STMN1 PCMTD2 UBE2S PSMF1 ROMO1 RARB DMRT1 STAU2 ASCC1 CLDN1 ANK2 GRIA2 TMPO COQ3 TADA3 YWHAH CYCS YIPF1 ZYX CREBRF MIMS1 EPCAM ARL14EP EIF2S2 REEP3 PDSS1 RNF213 PTGR1 NAP1L1 COL9A2 ATP10D BZW2 NDUFB5 ZAR1L B3GAT2 JAK1 GPBP1L1 FUBP3 CKAP4 SEC61G ESRRG GOLGA4 PKLR REEP5 EIF4H ARHGEF9 SLC1A4 NMB DPYSL2 TMEM181 MT-ND3 CD82 NFX1 AK2 LIN28A ITPR1 MMD COTL1 RDX IPO5 EFNB1 PDHB SCPEP1 HIF1A CSRP1 UTP4 CHN1 MOB2 PLK3 DHX15 UNG UTRN RPL36 IFT54 KCTD8 G2E3 OSBPL9 CROT QSER1 EIF2S1 DND1 MTA1 TRIM71 MAFA UBE2T GDI1 UPF1 DBX2 CDK2AP2 TBCA PRP4K HDGFL3 USP48 PDE10A PTRH2 GPATCH4 RPP30 CTXN2 RALB ID3 SRF DYNC1LI1 FANCD2 SPON1 ACBD5 BECN1 AKAP12 TOLLIP ATP1B1 SIPA1L1 TBC1D5 ACYP2 PKP4 SAR1A SPC25 ID2 AGTRAP NRG4 CD24 RBM39 KRAS UHMK1 ADK UXS1 MMS19 JPT1 CKB AP2S1 MSX1 ZNF143 PLOD2 RBM26 SIRT6 PDCD4 MCM3 OSBPL6 DPYS IFRD1 SEMA3F PHF6 ACVR2A MDFIC CCDC112 VPS4B NKD1 RBBP4 CHLSN PMEPA1 DIAPH2 MRGBP FMN1 OTX2 COMMD4 RAD23A CLGN SYTL1 LRRC42 FASTK TMEM144 CDV3 HK2 ARPP21 INPP5A PCBD2 PTP4A2 NPM3 CEP20 MINDY3 MYCBP2 TDRD15 SOX11 MACROH2A2 DNAAF4 CDC7 PPP2R2A HERC1 ATP5PD SETD6 RNASEK RIF1 PDE6D CTBP1 SECISBP2L DBF4 TTC39A GIT1 SYNM UFM1 SLC39A3 CAMLG HSPA2 METTL6 PIP4K2A KIDINS220 PTBP1 CENPP SLC39A11 DTWD1 MYO1E NELL2 P4HA2 INTS12 NHERF1 SPAG16 FGD3 MIDN REC114 DYNC1I2 PHF14 POGLUT1 PDLIM5 NTNG1 TPM1 RNF207 SETD5 TPPP ENDOV CARMIL1 LSM3 CHCHD3 CFAP36 MACIR SCRN1 CCDC88A MAFK CHODL RAB15 EP300 FAM133B YTHDF2 ACADL SHISAL2A PRXL2A NSMCE2 NELFB DDX46 GSTO2 USP15 LRIG3 PTPN21 TDP2 ARHGAP11B DEDD YWHAG TMEM14A UGGT2 USH1C TERF2IP TOP1 ZC3H15 DHX37 PALD1 TEKT1 CTSA RCOR3 GLG1 GLCCI1 RBM38 RPL21 SALL1 BMI1 DST PDCL DDX47 POLE2 HSPA9 PGK2 TVP23A YWHAB MED1 GATA5 CARNMT1 AGO3 GNG10 MAP1S DYNC1LI2 SKP2 PMEL SOX9 SPG21 SWAP70 SMDT1 RNF114 RAP1B CSNK2A2 SAT1 SMC1B NDUFB4 USP44 CCDC93 SLC29A1 NUCLEOLIN PHLDA2 EXD1 ADSS2 KMT2E DIO2 CALR SRGAP1 ORC6 MAP7 SLC4A7 FTSJ3 DIPK2A DSP SSBP4 SRSF4 TRPC4AP PARD3B LMO7 ABHD14B RIT1 SCAMP4 MIX23 TSC22D1 SLC66A2 WBP1 RPS28 PITX2 CCDC88C CELF1 MAPKAPK3 WEE1 CKS1B AIMP1 RAB6A XPA CDH13 TNFSF10 FGF13 GINM1 SPAST PUM1 IFT74 PNO1 MARCHF6 MTSS1 LMO1 CTNNA3 RPL38 ACOT7 ABITRAM RPL35A SPTSSB POLR3A MYL9 PRELID1 CSRP2 SPCS3 MAP2K1 MBNL3 SNX12 MARCKSL1 RBM46 TLE5 MGST3 TOMM7 ACTC1 ITGB5 YPEL1 NRSN1 DAZAP1 SRP19 LRRCC1 PUM2 EIF2B2 TOX2 TXNRD3 ATP6V1H ZMYND19 FBXO5 TMX4 DNAJB14 KIF5C DLX2 RPLP0 LYRM4 MAP2K5 GTF2A1L MIF MSH2 HES4 PCCB STXBP6 CD63 ACTB DIXDC1 OST4 TMSB15B C8orf88 C1GALT1 SSBP2 UBA52 TIMM44 CENPW COX14 ANXA11 ORAI3 ARL6IP1 USP1 ECHS1 MFSD1 EIF4EBP2 EIF3J PHF21A FABP7 OTUB1 PARD3 ARL5B MYCL ZBTB38 PDE3B HOMER2 WLS LMO4 MIPEP ARFGAP1 HMGN1 GCC2 PYGL MOV10L1 PSMG2 CEBPZ CLTA HACD2 EIF2D EMB EIF4G2 ASCL1 PAK1 RASSF2 OAZ1 TAX1BP1 MPZL3 PLCG1 HNRNPUL1 S100A11 ELOVL5 CDKL2 SNW1 SPATS2L TPM3 CCP110 PHKG1 SIKE1 ANXA2 BTG2 OSBPL8 HERPUD1 NEGR1 SMIM7 LLPH DUSP4 LYRM2 ZBTB2 ZNF518B DKK3 CCDC28A SUDS3 EIF5B SEC61B CETN2 NADK TPRG1L BLOC1S6 MCEE MBTD1 RABGAP1L BCAP29 ARHGDIA CSDE1 IGFBP2 CPE FAIM LARP4 TGFB2 ZEB2 PTS ETV5 DDX27 TRAPPC3 RREB1 TMEM259 LAPTM4A DNMT3A NDUFA1 QPCTL SALL4 GSDME PPFIA1 WDR45B NUDT21 G3BP2 FOXN2 BAG3 OSBPL1A RPS26 C5orf24 HSD17B4 IFT122 SFRP2 SAXO6 NOA1 PIM1 RFC5 TCF24 CHD7 RUFY1 ISOC1 CNN3 DCTD MRPL54 MXD4 ZCCHC10 EEIG1 SERPINB6 TTYH2 NPB H3-3B SOX21 XPO5 PECR SMAD5 DBI DNAAF11 RAB9A RPL36AL DYNC1H1 MDH2 FANCL FILIP1 VPS41 RPGR HYI CLXN MYLK BLOC1S2 MT-ATP6 PACSIN2 MOXD1 BCL7A SEPTIN9 TMEM167A LARP7 ARPC3 SPTY2D1 PCBD1 MTMR10 CLNS1A BMS1 HMGN4 ZFAND5 TMEM106B NKAIN2 NSA2 UBE2E3 NPM2 CRLF1 ALYREF ASPG TNNC1 APLP2 UTP23 TPR PSMA1 TPRKB HECTD1 DLL1 IFT20 EZR PLEKHA5 LONP1 LRP2BP CDC37 KLF7 EAF2 MYCN NCBP2 PCMT1 TTC8 KIF21A ID4 PDPK1 PTGES3L COL4A1 LONRF1 ASMTL AP2A2 LIN28B LFNG PIGBOS1 IMPDH2 SSBP1
